Source: Rummagene, which extracts columns of genes from supplementary tables. Genes are given as human symbols even where the study used another organism, and not in the table's order.

Genes (462): AARD, ABCA12, ABCB9, ABHD17C, ABL2, ADAMTS5, ADCY2, AFF3, AFF4, AK2, AK4, AKIRIN1, AKR7A2, ALDH4A1, AMD1, AMER2, ANKRD40, APBA2, APOLD1, ARF3, ARHGAP12, ARHGAP21, ARHGAP32, ARHGEF38, ARID1B, ARMC8, ARRDC4, ASPH, ATP6V1C1, ATP8A1, ATXN10, B3GNT7, BAG2, BAZ2B, BCORL1, BEND4, BICC1, BLTP1, BMI1, C1QTNF7, C1orf21, C20orf202, CA10, CA12, CA7, CABLES2, CACNA2D3, CACNG2, CASC3, CBLB, CCDC88A, CCDC92, CCN4, CCNC, CCNK, CCNT2, CDC50A, CDH24, CDIP1, CDS1, CECR2, CEMIP, CEP76, CHTF8, CKAP4, CLDN18, CLPP, CNOT6, CNTLN, COL21A1, COL27A1, COL5A1, COLGALT2, COMMD3-BMI1, COPB2, CREB1, CRKL, CSF1, CSRP2, CTDSP2, CXADR, CYP39A1, DBF4B, DCC, DCP1A, DCUN1D4, DCX, DENND1B, DHTKD1, DIRAS1, DISC1, DNAAF6, DNAAF9, DOT1L, DPP10, DPY19L3, DPY19L4, DTX4, DYNLL2, DZIP1, E2F7, ECE1, ECE2, EEF1AKMT4-ECE2, EEIG1, EFR3A, EIF2S2, ELMO1, EML1, ENAH, EPB41L1, EPB41L4A, EPHB2, ERC2, ERLEC1, EYA4, F3, FAM177A1, FAM184A, FAM78A, FBLN2, FBLN5, FBXO30, FBXW7, FEM1B, FNDC4, FOXA3, FRMPD3, FRYL, FSD2, FXR2, G6PC3, GAB1, GABBR2, GALNT3, GALNT7, GAPT, GATA6, GCC1, GCC2, GCNT2, GEM, GIGYF2, GLRA2, GLTP, GNS, GPAM, GPATCH2L, GPD2, GREM1, GRIA3, GRIA4, GRIK3, GRIN2D, GRM5, GSK3B, GSPT1, GTF2A2, GXYLT1, H3-3B, H3-5, HAPLN1, HCN4, HECTD1, HIC1, HIP1, HMBOX1, HOXA5, HYCC1, HYCC2, IFITM10, IGLON5, IGSF3, IL13RA1, ING5, INO80D, IRF4, IRS1, ISL1, ITCH, ITGA5, ITPKC, JAG1, KAT7, KBTBD11, KCNA1, KCNK10, KCNK2, KCNN3, KCTD4, KDM3A, KDM7A, KIRREL1, KLHDC8A, KMT2A, LBH, LHFPL3, LIMK1, LITAF, LPAR6, LTBP1, LYPD3, MAP2K7, MAPK14, MAPK8IP3, MAPKAPK3, MARK4, MATN3, MBOAT2, MBTD1, MCF2L, MDH1B, MDN1, MED12L, MED13L, MED14, MEGF11, MET, MIEF1, MIER2, MINPP1, MIPOL1, MLLT10, MMD, MME, MNT, MOSMO, MOSPD3, MSI2, MSL1, MSTO1, MTA3, MTCL2, MTDH, MTMR4, MTSS2, MYT1, N4BP1, NAA50, NABP1, NALF1, NALF2, NAV2, NCOA7, NDST1, NEK2, NEMP2, NEO1, NEURL4, NEUROD6, NF1, NFIL3, NFX1, NGFR, NKX3-1, NPTXR, NRBF2, NREP, NRK, NRP2, NRXN1, NSD1, NUS1, NXT2, ONECUT2, OPA1, OPHN1, OSBPL10, OTULIN, PAIP2, PANK1, PAX9, PCNX1, PDE10A, PDE3A, PDE7B, PDHX, PDIA5, PDPK1, PDS5B, PGAP1, PHB1, PHF24, PHF6, PITPNM2, PLAGL2, PLCH1, PLCL2, PLD6, PLK2, PLPPR1, PNKD, POGLUT1, POGZ, PPFIA2, PPM1E, PPME1, PPP1CC, PPP4C, PRKX, PROSER2, PTAR1, PTPN9, PTPRB, PTPRQ, PTPRT, RAB11FIP1, RAB20, RAB39B, RAP1B, RARA, RASGEF1B, RCAN2, RCOR3, RECK, RELN, REPS1, RERE, RET, RETREG1, RETREG3, RGL2, RHOT2, RIC3, RND3, RNF144A, RNF182, RNF38, RNGTT, RO60, ROR1, RPS6KA5, RPS6KB1, RSBN1L, RYBP, SAMD10, SAMD12, SAMD9L, SASH1, SCAF11, SCAI, SEC22A, SEC24A, SEC61A1, SERTAD2, SETD7, SFXN2, SGMS1, SH2D3C, SH3BGRL2, SH3RF1, SHTN1, SIRT1, SKA3, SLC22A23, SLC24A4, SLC26A11, SLC35F1, SLC35F3, SLC39A11, SLC39A13, SLC39A7, SLC5A3, SLC6A1, SLC7A11, SLIT2, SMAD2, SMAD9, SMAP1, SMARCA2, SNAP25, SNX12, SNX18, SOCS5, SOCS6, SORL1, SOS1, SOX7, SP1, SP2, SPATA17, SPG21, SPTY2D1, SREK1, SRGAP2, SS18, SSH1, ST14, ST6GALNAC3, STAG1, STIM2, STK24, STK32A, STK35, STOX2, STRN4, STX7, SYT1, SZRD1, TCEA1, TEAD1, TET1, TGFBR1, TMC7, TMEM167A, TMEM25, TMEM64, TMEM87A, TMTC2, TNFRSF10D, TNPO1, TPPP, TRIL, TRIM23, TRPV3, TSR1, TTC39A, TTC39B, TTC9, TUB, TXNIP, UBA6, UBE2E2, UBE2N, UBE2V1, UBE2W, UBN2, UBR1, UBR5, UGCG, UGT8, UNC13C, UNC80, USH2A, USP42, USP46, USP49, UTP15, VANGL1, VANGL2, VEGFC, VPS4B, WBP1L, WDR7, WEE1, WNK1, WNT3A, XPR1, YAF2, YWHAB, ZBTB20, ZC3H12D, ZDHHC17, ZFHX3, ZFP36L1, ZFP82, ZKSCAN2, ZNF618, ZNF652, ZNF704, ZNF800, ZNF84
Column: 12890_2026_4553_MOESM1_ESM.xlsx-miRDB-Gene_Symbol

Genes (418): ABCA3, ABCA4, ABCB1, ABCC2, ABCG1, ACE, ACE2, ACTA1, ADAM33, AFP, AHSG, AKR1A1, AKT1, ALDH3B2, ALPL, ANXA11, ANXA2, APAF1, APC, APOH, AQP4, ARG1, ASL, ASS1, B2M, BMP2, BMP6, BPIFA1, BPIFB2, BRAF, BRCA1, BTK, C3, CALCA, CALR, CASP3, CASP4, CASP5, CASP8, CASP9, CAST, CBX5, CCL11, CCL17, CCL2, CCL20, CCL22, CCL24, CCL3, CCL4, CCL5, CCL7, CCL8, CCR5, CD14, CD209, CD22, CD274, CD276, CD36, CD4, CD40LG, CD44, CD46, CD59, CD79A, CD86, CD8A, CD9, CD99, CDKN2A, CDKN2B, CEBPB, CFH, CFTR, CHI3L1, CLEC4A, CLTRN, CNBP, CNTNAP2, COL17A1, COL1A1, COL2A1, CP, CPT2, CR1, CR2, CRP, CSF1, CSF2, CSF2RA, CSF3, CTLA4, CTNNB1, CTSG, CXCL1, CXCL10, CXCL16, CXCL2, CXCL8, CYP1A1, CYP1A2, CYP1B1, CYP2B6, CYP2C19, CYP2C9, CYP2D6, CYP3A4, DCK, DDIT3, DEFB1, DEFB103A, DEFB103B, DEFB4A, DGUOK, DLL4, DMPK, DNAH5, DSP, DST, DYNC2I1, EEF1A1, EGFR, ELANE, ENG, ENO1, EPCAM, EPHX1, ERBB2, EREG, ESM1, F3, F8, FABP5, FABP7, FAM124A, FAS, FASLG, FCGR3A, FCN2, FGFR2, FGG, FLNB, FLT3LG, FN1, FOXA2, FOXO3, G6PD, GAL, GAPDH, GIPC1, GNLY, GPT, GPT2, GSDMD, GSTM1, GSTP1, GZMB, H6PD, HAVCR1, HAVCR2, HBG2, HDAC5, HGD, HIF1A, HLA-A, HLA-B, HLA-C, HLA-DQB1, HLA-DRA, HLA-DRB1, HMGB1, HMOX1, HP, HPR, HSPA1A, HSPG2, ICAM1, ICAM3, IDO1, IFITM3, IFNA1, IFNG, IGFBP1, IKZF1, IL10, IL12A, IL12B, IL13, IL15, IL17A, IL18, IL1A, IL1B, IL1R1, IL1RAPL2, IL1RN, IL2, IL21, IL23A, IL2RA, IL2RB, IL3, IL33, IL33R, IL4, IL5, IL6, IL7, IL9, IRAK1, ITGA5, ITGB4, ITIH4, JAK1, JAK2, JUN, KCNQ2, KIF11, KITLG, KL, KLF4, KRT12, KRT3, LACTB, LAMP3, LAP3, LBP, LGALS1, LGI1, LIF, LILRA2, LOC112268076, LONP1, LRP6, LTA, LTF, MAP1LC3A, MAP2K1, MAP3K5, MAPK1, MAPK10, MAPK14, MBL2, MC1R, MCAM, MEN1, MLH1, MMP2, MMP8, MMP9, MOG, MPO, MSH2, MSH3, MSRA, MT-CO1, MTHFS, MTOR, MUC1, MUC16, MUC4, MUC5AC, MUC5B, MYC, MYD88, MYDGF, NAGLU, NCR1, NECTIN1, NEFL, NEU1, NFE2L2, NFKB1, NKX2-1, NLRP3, NME2, NOD2, NOG, NOS2, NOS3, NOTCH3, NPM1, NR3C1, NR5A1, NT5E, NUMA1, OCA2, OCLN, ODC1, OR1F1, OTC, OXT, PARP1, PAX8, PDCD1, PDCD4, PDGFA, PDGFB, PEG10, PELI2, PEX1, PHB2, PHOX2B, PI3, PIK3C2A, PLA2G4A, PLAU, PLAUR, PLG, PMS2, PNKD, PNMA2, POMC, POMGNT2, POU5F1, PPIA, PPIG, PRF1, PRKG1, PROM1, PTEN, PTGES, PTGS2, PTPN6, PYCARD, RAB39B, RAC1, RANBP2, RARA, RECK, RELA, RELN, RET, RNASE3, RNASEL, RPH3AL, RPL11, RPL22, RPL4, RPS19, RPS3, RXRA, S100A8, S100A9, SAFB, SCGB1A1, SCN1A, SDC1, SELE, SERPINC1, SFTPA1, SFTPA2, SFTPD, SIRT2, SLC29A1, SLC2A3, SLC6A19, SLPI, SMAD4, SMC1A, SMPD1, SOD1, SOD3, SOX2, SOX9, SPSB2, STAT1, STAT3, STAT6, STK11, STXBP2, TAP1, TAP2, TBC1D1, TFAM, TG, TGFB1, TGFBR2, TGM1, THBD, THY1, TIMP1, TIMP3, TIPE2, TIRAP, TKT, TLR1, TLR2, TLR3, TLR4, TLR5, TLR6, TLR7, TLR9, TNF, TNFSF10, TNFSF13B, TOP1, TP53, TPI1, TPMT, TREM1, TSPAN8, TSSK1B, TTR, TYMP, TYR, UNC93B1, UNG, UQCRC1, USH2A, VEGFA, VKORC1, VTN, WDFY2, XDH, YME1L1
Column: 12890_2026_4553_MOESM1_ESM.xlsx-Genecards-Symbol

Genes (1213): ABCA1, ABCA12, ABCB9, ABHD12B, ABHD17B, ABHD5, ABL2, ACOT11, ACTA2, ACVR1C, ACVR2A, ADAM10, ADAM19, ADAMTS10, ADAMTS5, ADCY2, ADCY3, ADCY6, ADD2, ADGRA3, ADGRD1, ADGRG6, ADORA2B, AFAP1, AFF3, AFF4, AGFG1, AGFG2, AGO2, AGO3, AGPAT3, AGRN, AK2, AK4, AKIRIN1, ALDH1L2, ALDH4A1, ALG9, AMD1, AMER2, AMMECR1L, ANK2, ANKFY1, AP5M1, APBA2, APEX1, APLNR, APPBP2, ARB2A, ARF3, ARFGEF1, ARHGAP12, ARHGAP21, ARHGEF11, ARHGEF37, ARID1B, ARID2, ARID3A, ARID4B, ARL8B, ARMC8, ARPP21, ARRDC4, ARX, ASAP1, ATL3, ATP10B, ATP11B, ATP2B1, ATP5MC3, ATP8A1, ATP9A, ATXN10, ATXN3, AXIN1, B3GNT7, BACE1, BAG2, BAHD1, BAK1, BAZ2B, BBX, BCL2L13, BCL3, BCORL1, BEND3, BEND4, BEX3, BHLHE41, BICC1, BLOC1S5, BLTP1, BMI1, BMP2K, BMP3, BMPR2, BRPF3, BRSK1, BRSK2, BRWD3, BTG2, BZW1, C11orf87, C19orf81, C1orf21, C1orf52, C2CD2, CA10, CA12, CA7, CABLES1, CABLES2, CABP1, CACNA1A, CACNA2D3, CACNG2, CACYBP, CADM1, CALN1, CAMK1D, CAND1, CAPN7, CAPZA1, CASC3, CASP8, CBFA2T3, CBFB, CBX5, CCDC120, CCDC149, CCDC28B, CCDC50, CCDC6, CCDC71, CCDC85C, CCDC88A, CCDC88C, CCDC92, CCM2, CCN4, CCNG1, CCNJ, CCNK, CCNT2, CCNY, CCT3, CD2AP, CDC6, CDH11, CDH24, CDH5, CDIP1, CDK18, CDON, CDR2L, CDS1, CDS2, CDYL2, CECR2, CEMIP, CEP135, CHIC1, CHRM2, CHST1, CISD2, CITED2, CKAP4, CLCN3, CLCN5, CLCN6, CLP1, CLPP, CLSTN2, CNN3, CNNM2, CNOT1, CNOT6, CNOT7, CNR1, CNTN2, COL11A2, COL21A1, COL26A1, COL27A1, COL3A1, COLGALT2, COLQ, COMMD3-BMI1, CORO1C, COX7B, CPD, CPEB3, CPEB4, CPNE2, CREB1, CREBRF, CRKL, CRP, CRTC1, CSDC2, CSE1L, CSF1, CSRNP1, CSRP2, CTDSP2, CTDSPL, CTDSPL2, CTH, CXADR, CYB561D1, CYP39A1, DAB2IP, DAZAP2, DCAF17, DCAF7, DCBLD2, DCC, DCP1A, DCP2, DCPH1, DCUN1D1, DCUN1D4, DCX, DDAH1, DDB1, DDHD1, DDI2, DDX6, DENND11, DENND5B, DEPDC1B, DGKE, DGKI, DIDO1, DIRAS1, DIRAS2, DKK2, DLG2, DLGAP3, DLK1, DLL4, DMBX1, DNAAF9, DNAJB1, DNAJC13, DNAJC3, DOCK11, DOT1L, DPY19L3, DPYSL5, DROSHA, DRP2, DST, DTNA, DTX1, DTX4, DUSP18, DUSP5, DVL2, DYNLL2, E2F3, E2F6, E2F7, EBF3, EBF4, ECE1, EDAR, EDEM3, EDRF1, EEIG1, EEPD1, EFNA2, EFNB2, EFR3A, EGR3, EHD3, EHF, EIF2B3, EIF2S2, EIF5, ELAVL2, ELFN2, ELL2, ELMO1, ELOVL4, ELOVL6, ELP6, EML1, EN1, EN2, ENAH, EPB41, EPB41L1, EPB41L2, EPB41L4A, EPHB2, ERC2, ERG, ERMP1, ERP44, EYA1, EYA4, F3, FAAP100, FAAP24, FADS1, FAM133A, FAM133B, FAM13A, FAM177A1, FAM184A, FAM193B, FAM222A, FAM222B, FAM53C, FAM78A, FAXC, FBLN2, FBLN5, FBRSL1, FBXL20, FBXO21, FBXO30, FBXO33, FBXW7, FCHSD1, FEM1B, FGD6, FGF14, FIGN, FKBP14, FLRT3, FNDC4, FOSB, FOSL2, FOXB1, FOXN3, FOXN4, FOXO4, FOXP2, FOXP4, FOXQ1, FRMD4A, FRMPD3, FRYL, FUBP1, FUBP3, FURIN, FUT9, FXR2, FZD3, G6PC3, GAB1, GABBR2, GABRB1, GAD1, GALNT3, GALNT5, GALNT7, GAREM1, GATA2, GATA6, GATAD2A, GCC1, GCC2, GCNT2, GDF11, GDF6, GFPT1, GFPT2, GGA2, GHR, GJA3, GLRA2, GLTP, GMPS, GNA13, GNB5, GNG12, GNS, GOLGA6A, GOLGA6B, GOLGA6C, GOLGA6D, GOLGA6L10, GOLGA6L4, GOLGA8A, GOLM1, GORASP1, GPAM, GPATCH2L, GPD2, GPR135, GPR174, GPR61, GPR75, GPRIN2, GPRIN3, GRAMD2A, GRB2, GREB1L, GREM1, GRIA1, GRIK3, GRIN2B, GRIN2D, GRM5, GSK3B, GSPT1, GSPT2, GTF2A2, GXYLT1, H3-3B, H3-5, HAND2, HAO1, HAPLN1, HBEGF, HCN4, HDAC4, HECTD1, HEG1, HGF, HIC1, HIP1, HIPK2, HIPK3, HIVEP3, HLX, HMGB3, HNF4G, HNRNPF, HOXA10, HOXA13, HOXA5, HOXA9, HOXB8, HOXC6, HSD17B8, HSPD1, HTT, HUNK, HYCC1, HYCC2, ID3, IFFO2, IGF1, IGLON5, IGSF3, IKZF1, IKZF2, IKZF5, ILDR2, ING5, INO80D, INSM1, INSR, IPMK, IPO7, IRS1, IRS4, ISL1, ITGA2, ITGA5, ITGA8, ITPKC, ITSN2, JADE2, JAG1, JCHAIN, JMJD1C, KAT6A, KAT7, KBTBD11, KBTBD8, KCMF1, KCNA1, KCNA4, KCNA6, KCNAB1, KCND3, KCNJ3, KCNJ6, KCNK10, KCNK12, KCNK2, KCNMB4, KCNN3, KCTD16, KDM3A, KDM7A, KIAA0232, KIAA1549, KIAA1549L, KIF3A, KIRREL1, KITLG, KLF3, KLF4, KLHDC8A, KLHL18, KLHL31, KMT2A, KMT2C, KPNA3, KPNA5, KPNA6, KPNB1, KSR1, LANCL3, LAPTM4B, LARP4, LASP1, LBH, LCOR, LDLR, LDLRAD3, LEP, LHX1, LIFR, LIMK1, LIN28A, LIN28B, LIN7C, LMBR1L, LMNB1, LMTK2, LMX1B, LONRF1, LOX, LPCAT1, LRAT, LRATD2, LRP6, LRRFIP1, LSAMP, LSM12, LYPD3, LYSMD3, LZTS3, MACROH2A1, MAFG, MAGI3, MAN2A1, MAN2A2, MANEAL, MAP2K7, MAP3K2, MAP3K4, MAP4K5, MAPK1, MAPK10, MAPK14, MAPK6, MAPK8IP3, MAPKAPK3, MAPRE2, MARCHF5, MARCHF8, MARCKS, MATN3, MBD5, MBLAC2, MBOAT2, MBTD1, MCF2L, MDFI, MDGA1, MDM4, MDN1, MED1, MED12L, MED13, MED13L, MED14, MEGF11, MEIS2, MEPCE, MET, METTL21A, MFHAS1, MGAT1, MGAT4B, MICAL2, MICU3, MIEF1, MIER2, MIER3, MIGA2, MINPP1, MIPOL1, MKNK2, MLLT10, MMD, MME, MN1, MNT, MOB1B, MOSMO, MOSPD3, MPP2, MPPED2, MSANTD3-TMEFF1, MSI1, MSI2, MSL1, MTA3, MTDH, MTMR4, MTSS2, MTURN, MUC19, MVB12B, MXI1, MYBL1, MYH10, MYOCD, MYT1, N4BP1, NAA15, NAA50, NABP1, NACC2, NAIF1, NALF1, NALF2, NAPEPLD, NAV2, NAV3, NBEAL1, NCAM1, NCAN, NCBP3, NCOA1, NCOA7, NCS1, NDST1, NDUFS4, NEBL, NECTIN4, NEDD4, NEK2, NEK6, NEMP2, NEO1, NETO1, NETO2, NEURL1B, NEURL4, NEUROD4, NEUROD6, NF1, NFASC, NFAT5, NFE2L2, NFIA, NFIB, NFX1, NGFR, NGLY1, NHS, NIBAN1, NIPAL4, NIPBL, NKX3-2, NLN, NMRK1, NOL4, NOVA1, NPAS3, NPAT, NPEPPS, NPTX1, NPTX2, NPTXR, NR1D2, NR2F2, NR2F6, NR5A2, NRARP, NRBF2, NREP, NRIP2, NRK, NRP2, NRXN1, NSD1, NT5C1A, NTN1, NUP210, NUS1, NXF1, NXT2, OAF, ONECUT2, ONECUT3, OPA1, ORC5, OSBPL10, OSER1, OTUD7A, OTULIN, OTX2, P2RY2, PACS1, PAIP2, PAIP2B, PALM2AKAP2, PANK1, PAPPA, PAPSS2, PARD6B, PAX6, PAX9, PCDH1, PCDH9, PCGF3, PCM1, PCNX1, PDE10A, PDE1B, PDE3A, PDE3B, PDE7B, PDE8B, PDGFRA, PDHX, PDIA5, PDK1, PDK3, PDLIM2, PDLIM4, PDP2, PDPK1, PDPN, PDS5B, PEAK1, PEDS1, PEDS1-UBE2V1, PEG10, PELI2, PELI3, PER2, PFKM, PGAP1, PGM2L1, PGP, PHAF1, PHB1, PHC2, PHF20, PHF6, PHGDH, PHLPP2, PIK3C2A, PIK3CA, PIK3R1, PITHD1, PITPNM2, PKIA, PKIB, PLA2G15, PLAA, PLAG1, PLAGL1, PLAGL2, PLCE1, PLCL2, PLEKHH1, PLEKHH2, PLEKHM1, PLK2, PLPP3, PLPPR1, PLPPR5, PLXNC1, PLXND1, PMF1-BGLAP, PNISR, PNRC2, POFUT1, POGLUT1, POGZ, POM121C, POTEG, POTEM, POU2F1, POU2F3, POU3F3, PPARG, PPARGC1A, PPFIA2, PPIF, PPIG, PPM1E, PPME1, PPP1CC, PPP1R9A, PPP4C, PPP4R2, PRCP, PRDM16, PRELID2, PRICKLE1, PRKD1, PRKX, PRMT8, PRPF19, PRR12, PSEN1, PSME3IP1, PTBP2, PTCHD1, PTCHD4, PTGDR, PTGER3, PTGFRN, PTGR3, PTPN4, PTPN5, PTPN9, PTPRB, PTPRT, PURA, PXN, QKI, RAB11FIP1, RAB15, RAB20, RAB24, RAB27A, RAB33B, RAB39B, RAB4A, RAD51D, RAD54L2, RAI14, RALGAPA2, RAP1B, RAPGEF2, RARA, RASA2, RASD2, RASGEF1B, RBM15B, RBP2, RBPMS2, RCAN2, RCOR3, REEP2, RELN, REPS1, RERE, RESF1, RET, RETREG3, RFX3, RGL2, RGPD4, RGPD6, RGS17, RIMS3, RIPOR2, RLIM, RND3, RNF141, RNF144A, RNF146, RNF182, RNF38, RNGTT, RNPEPL1, ROBO1, ROR1, RORA, RORB, RPGRIP1L, RPL36A-HNRNPH2, RPN1, RPS6KA5, RPS6KB1, RRAS, RREB1, RSBN1, RSBN1L, RSPO3, RUFY3, RUNX1, RXRA, RYBP, SALL4, SAMD10, SAMD12, SAMD9L, SAMTOR, SAR1A, SASH1, SATB2, SAYSD1, SBNO1, SCAI, SCAMP3, SCD, SCN1A, SCN3B, SCYL3, SEC22A, SEC24A, SEC61A1, SEM1, SEMA6A, SEMA6D, SEMA7A, SERBP1, SERTAD2, SET, SETD7, SFMBT1, SFMBT2, SFPQ, SFRP1, SFXN2, SGMS1, SGPP1, SH2D3C, SH3BGRL2, SH3PXD2A, SH3RF1, SHE, SHH, SHISA6, SHOC2, SIK1, SIPA1L3, SIRT1, SIX1, SKOR1, SLC10A7, SLC16A1, SLC16A10, SLC22A23, SLC24A4, SLC25A16, SLC25A25, SLC26A11, SLC29A4, SLC30A7, SLC35F1, SLC35F3, SLC38A4, SLC39A10, SLC39A11, SLC39A13, SLC5A3, SLC6A1, SLC6A6, SLC7A11, SLC7A14, SLC8A1, SLC9A7, SLCO3A1, SLIT1, SLIT2, SLITRK3, SLK, SMAD2, SMAD5, SMAD9, SMAP1, SMARCA2, SMG1, SMIM14, SMIM17, SMPD3, SMURF2, SNAI1, SNAP25, SNX12, SNX18, SOCS5, SOCS6, SORL1, SOS1, SOWAHA, SOX11, SOX7, SP1, SP2, SP4, SPATA2, SPG21, SPINDOC, SPOPL, SPRY2, SPRY3, SPTBN1, SPTLC2, SPTY2D1, SRCIN1, SREK1, SRGAP2, SRL, SRP72, SRPK2, SRSF1, SRSF9, SS18, SS18L1, SSH1, ST6GALNAC3, ST8SIA4, STAB2, STAC, STAG1, STAT1, STEAP3, STIM2, STIMATE, STK24, STK32B, STK35, STK38L, STK39, STK40, STOX2, STRN4, SUCO, SURF4, SUZ12, SV2A, SYDE1, SYNDIG1, SYNRG, SYT1, SYT2, SZRD1, TACC1, TAF3, TAF4, TAF5L, TAL1, TANC2, TAOK1, TAS2R5, TBC1D13, TBC1D22B, TBC1D25, TBC1D4, TBC1D9B, TCEANC2, TCF4, TCIM, TDP1, TEAD1, TENT4A, TERF2, TET1, TEX2, TFDP2, TFEB, TGFBR1, TGFBR2, TGFBR3, TGIF2, TGOLN2, THAP1, THAP11, THAP2, THOC1, THRB, TIAL1, TLK2, TLNRD1, TLX1, TMBIM6, TMCC1, TMED5, TMEFF1, TMEM120B, TMEM123, TMEM132E, TMEM151B, TMEM167A, TMEM170A, TMEM170B, TMEM178B, TMEM229A, TMEM248, TMEM25, TMEM266, TMEM64, TMEM91, TMSB10, TMTC2, TMX1, TNIK, TNPO1, TNR, TNRC18, TNRC6B, TOX4, TPD52L2, TRABD, TRAF3, TRAPPC8, TRERF1, TRIM23, TRIM67, TRIP4, TRMT2A, TRPV3, TSC1, TSPAN14, TSTD2, TTC28, TTC39A, TTC9, TUB, TXLNG, TXNIP, TYW1, UAP1, UBE2D1, UBE2E2, UBE2E3, UBE2F, UBE2K, UBE2N, UBE2NL, UBE2V1, UBE2W, UBN2, UBR1, UBR5, UBXN7, UGCG, UGT8, ULK1, UNC13C, UNC80, UNKL, UPF1, URGCP, USP42, USP46, USP49, UST, VANGL1, VANGL2, VASH2, VAT1L, VAV3, VCAN, VCL, VEGFC, VGLL3, VPS4B, VWC2L, VWDE, WASHC4, WBP1L, WDFY2, WDR7, WDTC1, WEE1, WIPF2, WNK1, WNK3, WNT3A, WSB1, XCR1, XPR1, YPEL2, YPEL3, YWHAB, ZBTB14, ZBTB20, ZBTB3, ZBTB34, ZBTB37, ZBTB39, ZBTB42, ZC3H12B, ZC3H12C, ZC3H12D, ZCCHC24, ZEB1, ZFHX3, ZFHX4, ZFP36L1, ZFP36L2, ZHX1, ZKSCAN2, ZMAT3, ZMYM4, ZNF185, ZNF24, ZNF280C, ZNF385A, ZNF385D, ZNF395, ZNF462, ZNF488, ZNF608, ZNF618, ZNF638, ZNF652, ZNF704, ZNF784, ZNF800, ZNF827, ZNRD2, ZZZ3
Column: 12890_2026_4553_MOESM1_ESM.xlsx-Sheet3-Target_gene

Paper: PMC13651261
